Paper: PMC10275940
Gene lists read by software from the paper's tables and supplementary files (Rummagene). Names were converted to human gene symbols, whatever the organism studied; row order is not kept.

Column: 41598_2023_37000_MOESM1_ESM.pdf-1-Gene
Caption: Three-dimensional principal component analysis suggestes a conspicuous discrimination between the three molecular subtypes (Fig. **S1**)  Supplementary Information
Genes (20): ACACA ACACB ACAT1 ACAT2 ACOT12 ACSS1 ACSS2 ACYP1 ACYP2 AKR1B1 ALDH1B1 ALDH2 ALDH3A2 ALDH7A1 ALDH9A1 DLAT DLD GLO1 GRHPR HAGH

Column: 41598_2023_37000_MOESM1_ESM.pdf-1-Gene_1
Caption: Three-dimensional principal component analysis suggestes a conspicuous discrimination between the three molecular subtypes (Fig. **S1**)  Supplementary Information
Genes (20): HAGHL LDHA LDHAL6A LDHAL6B LDHB LDHC LDHD MDH1 MDH2 ME1 ME2 ME3 PC PCK1 PCK2 PDHA1 PDHA2 PDHB PKLR PKM
